Paper: PMC12186411
Gene lists read by software from the paper's tables and supplementary files (Rummagene). Names were converted to human gene symbols, whatever the organism studied; row order is not kept.

Column: 12935_2025_3880_MOESM2_ESM.xlsx-Primers-Unnamed_1
Genes (7): ADAMTS2, ARG1, SIGLEC1, CD14, CD38, CD163, IL10
